Paper: PMC13594238 (part 4 of 5)
Gene lists read by software from the paper's tables and supplementary files (Rummagene). Names were converted to human gene symbols, whatever the organism studied; row order is not kept.

Column: 41419_2026_9000_MOESM1_ESM.pdf-245-STRN
Genes (34): ARPC2, ATP23, CCDC42, CCSER1, CDH12, CMKLR2, CNOT9, DZANK1, ELN, FKBP9, GRHL2, HES5, LGALS9C, MCMDC2, MCUR1, MT-ND5, PAX3, PCDHGA6, PIH1D2, POMT1, PPP4C, SEC16B, SFRP4, SLC26A5, SLC35E2B, SYF2, TBC1D32, TRIM31, TUBB8, UBA1, USH1G, WBP1, ZNF732, ZSCAN16

Column: 41419_2026_9000_MOESM1_ESM.pdf-246-DMRT2
Genes (35): ABCA4, ARL5A, CANT1, CCDC22, CDH16, CDNF, CLCA2, CNOT2, CTBS, DMAC2L, EDA, ERVK3-1, FBXO17, GAMT, GRIK2, H2BC14, HNRNPK, KIAA0930, MPZL3, MROH9, NBN, NFATC2IP, PKLR, PLEKHG7, PPP1R12C, RNF20, RNF220, SEPSECS, SMURF1, STAT5B, SYNDIG1, TPRN, TTC7A, YAF2, ZNF681

Column: 41419_2026_9000_MOESM1_ESM.pdf-247-RGL1
Genes (36): AADACL2, ACSL6, ARFRP1, ASB8, CASQ2, CBX1, CDH10, CIART, CLCA4, CLEC4C, CYP3A43, DGKG, DKC1, DNAH2, FAM47E-STBD1, FIBP, HTR6, IQGAP2, KIAA1755, MEP1B, NCAM1, NRDC, OR2T8, PNMA3, POT1, PSKH2, PTGFR, RBM33, SEPHS1, SIRPG, SPATA3, SPATA9, TMEM67, UBE3A, UBN1, UBXN4

Column: 41419_2026_9000_MOESM1_ESM.pdf-248-FLOT1
Genes (34): ACSM2B, ACTC1, ALPI, AP5S1, APRT, AVPR2, C8orf48, CD99L2, CFAP92, CRYBA4, CTSB, ENTPD3, ERVH48-1, GRAPL, HAX1, MTF1, NDEL1, NOVA2, NR1H2, PCDHB10, PLSCR1, PRB4, PRKCH, RIOK3, S100Z, SFTPA1, SSH2, STON1, STRN4, TMEM213, TRMT10B, ZNF490, ZNF765, ZSCAN26

Column: 41419_2026_9000_MOESM1_ESM.pdf-249-GDF7
Genes (36): ARSD, ASB1, CASP14, CBR1, CCDC59, CD2, CLEC19A, CSRNP1, ECSIT, HAUS6, IL33, ISM1, KCNJ4, KCNV1, KPNA5, MACF1, MXRA7, MYCBP2, PDYN, PICK1, PKD2, PLEKHG2, PSMB11, PXDC1, RAB3B, RFC1, SLC6A4, SLC8A3, SPATC1L, SSBP4, STRBP, TBC1D24, TRPM3, YTHDF1, ZBTB45, ZW10

Column: 41419_2026_9000_MOESM1_ESM.pdf-250-PDIA5
Genes (35): ADGRL4, ARMCX2, C9orf85, CCL25, CCNJ, CCR5, CDK13, CLIP2, CRYGD, GNPTAB, GOLGA6A, GOT2, GPR4, IDUA, IGFBP2, KLHDC7A, LXN, MNAT1, PHAF1, PPIL2, PRPH, PTPRO, RABEP2, RNF180, SLITRK1, SMC1A, SMIM11, SNTN, TIAM2, TLE7, TRAPPC10, TTLL4, ZAR1, ZMYND11, ZNF772

Column: 41419_2026_9000_MOESM1_ESM.pdf-251-PRH1
Genes (36): ADAMTS3, AQP5, C5orf24, CCDC178, CDKN1B, CYTH2, DEPDC1, DGUOK, ESRP2, ETV3, FBXW10B, FXN, GABRQ, GDF11, HOPX, HSF4, KCNT1, KHDRBS1, LGR6, LIAT1, MAGEH1, METTL9, MSI2, NIPAL2, PHF6, PPM1H, RHOA, RNF224, RPL35, SIGIRR, SPATA46, TBK1, TLR9, TREX2, UBE2L6, ZNF84

Column: 41419_2026_9000_MOESM1_ESM.pdf-252-RFC4
Genes (36): APBB1, ASPRV1, BAG5, CFAP58, CMTM5, FAM135B, FBXO27, GOLGA4, GPS1, HEPACAM2, IL1RAP, KCNK9, KIF12, MAB21L2, MEIOB, MELK, NRL, OASL, OR13C8, OR52D1, PCDHA4, POLQ, PPFIBP2, PPM1A, PRP4K, PRSS55, RBMS2, SAP30, SLC25A32, SLC30A7, SLC37A1, TBC1D31, UQCC5, USP14, WDFY4, ZNF292

Column: 41419_2026_9000_MOESM1_ESM.pdf-253-NUP37
Genes (36): ATOH8, B3GLCT, BRD8, CASP6, CDK5RAP3, CDKL2, CLTCL1, CNTD1, CREM, DUS1L, EIF4G2, ERBB2, ESCO2, HOXC9, IFT81, KBTBD13, LETM1, MND1, MT-ND6, OR2B11, PKD1L3, RACGAP1, RGL3, RNASEH2C, SELENOP, SH3BP2, SYTL2, THBS3, TMOD1, TPTE2, VAT1, WDR45, ZNF208, ZNF541, ZNF543, ZNF674

Column: 41419_2026_9000_MOESM1_ESM.pdf-254-WTIP
Genes (35): AGK, ALKBH3, BIN1, BLVRA, C9orf57, CFAP157, COL4A3, CORT, DOK4, EPHA4, FAF1, GPBP1, GUCY1A1, KLF8, LAMC2, LDLRAD1, LRRC40, MAPK8, MCM6, MLANA, MYOC, NFIA, ORC2, PIEZO1, PNPLA4, POLDIP3, PPP6R2, PRR19, SAP30BP, SLC34A2, TTLL2, TTLL6, WBP2NL, WNT9A, ZFP36L1

Column: 41419_2026_9000_MOESM1_ESM.pdf-255-FADS1
Genes (36): ACSM4, ATXN10, BTK, CDH2, CLCN2, CSRNP2, DPM2, EFCAB9, EHD3, EXD2, G3BP2, GPALPP1, IZUMO1, KLHL41, LDHB, MASTL, MATN3, MYOCOS, NCOA5, NKX6-3, PDP2, PTPRE, QSOX1, R3HDM2, RALA, SEMA6D, SERTAD3, SLC15A4, SRARP, STOML2, TGM5, TMEM9B, TRIM44, ZFR, ZNF302, ZSCAN10

Column: 41419_2026_9000_MOESM1_ESM.pdf-256-MOB3A
Genes (36): ACTL9, ANAPC11, BMP10, BRIP1, C1QL4, CDC5L, CEACAM19, DHDDS, ENG, ENPP5, FAM43B, FCAMR, GEMIN4, GIPC1, GORAB, LTB4R, MEIOSIN, MIIP, MT-CO2, MXD4, NIBAN1, ODAD3, PCDHGA7, PHYHIP, POU1F1, SH2B1, SLC19A2, SMC5, SNCG, SYT6, TBC1D10C, TCTN2, VPS36, WBP11, WDR25, ZNF619

Column: 41419_2026_9000_MOESM1_ESM.pdf-257-CELF5
Genes (35): APOH, BBS2, BLACAT1, CCDC194, COMP, DIRAS2, GGACT, GRID2, GSX1, GYG1, H2BC12L, HPCA, IFIT5, MBOAT1, MCRS1, NIPAL1, NPR1, NUDT17, OFD1, PDE1A, PIGO, POC5, PTMS, PYCARD, RELL1, RHBDD1, ROBO3, SCN8A, SLC34A1, TIPIN, TP53RK, TPX2, TTC23, WRAP73, ZNF644

Column: 41419_2026_9000_MOESM1_ESM.pdf-258-UBA2
Genes (36): ADAP2, ANAPC4, ARHGEF26, BMP2, CACNA1I, CITED1, CPNE4, CUTA, DAAM1, DNAJC12, EVI2A, GUCY2C, HMMR, IL7, KIAA0040, KLF6, LYPD6, MAGEA10, MINDY1, MYPN, NRG3, PLAU, RAD21, RANBP1, RPF1, SLC9A9, SMOC2, SPARCL1, SPECC1L, TDO2, TLE6, TLX2, WDTC1, ZNF32, ZNF805, ZXDA

Column: 41419_2026_9000_MOESM1_ESM.pdf-259-AMPD1
Genes (36): AK2, ALPK1, APBA3, CA8, CEP120, CHUK, COQ6, CYTH3, DTWD2, ENTREP3, ERVV-2, GAS6, GRM1, GRPEL1, IDE, ITGA2, KDM3A, MAD2L1BP, MKRN3, MRPS23, NDST2, NUDT1, OPA1, OXSR1, PCK1, PHTF2, PLA2G4E, RELT, RWDD2B, SANBR, SELENOS, TNFSF4, TSPYL6, TTR, VPS8, ZNF664

Column: 41419_2026_9000_MOESM1_ESM.pdf-260-HSPE1
Genes (36): AASDH, ADD2, APOL1, ARL16, C5orf47, CIAO1, CIMIP2A, COMTD1, COQ7, DCDC2C, DECR2, DHRS4, DYRK3, ELK3, FHOD3, GRB2, HOXB1, KIAA0408, KLRB1, MPND, NNMT, PEX7, PIBF1, POLM, RAB12, RABGGTB, RAF1, RBM48, RND3, SLC24A1, STX1A, SYT3, TNFAIP2, TRIM10, UBAC1, ZNF546

Column: 41419_2026_9000_MOESM1_ESM.pdf-261-AL441992_2
Genes (36): AHCTF1, CH25H, CNTNAP3, COQ10A, CRYAB, CYB5R4, DNAJC28, ERG28, FAM111A, FBXL15, FOXE3, FRS3, GID8, GIMAP7, GPC2, LILRA5, OBSL1, ODAD4, OPRK1, PHF1, PRADC1, PRPSAP2, PSG3, SCAPER, SKIC2, SLC6A14, SMTN, SPACA7, SPG11, SSBP3, STMN4, SUGP1, SUPT6H, TIMP1, TMEM254, TSG101

Column: 41419_2026_9000_MOESM1_ESM.pdf-262-THRB
Genes (36): ANKIB1, ANKRD13B, ATG3, ATP6V1E2, AURKA, B4GAT1, CAB39, CGN, COPS7A, CRYGS, DAPK1, DDX19B, DEDD, DYNLT1, EIF1AD, EMC7, FOXA3, HSD17B11, IL17D, JRK, NDUFS8, PGK1, PHF12, PLS1, POLE3, PPT2, PRB1, RBM47, RIPPLY3, SETD7, SLC16A9, SLC30A3, TMEM135, TNFAIP8, TNFSF18, USP54

Column: 41419_2026_9000_MOESM1_ESM.pdf-263-USP36
Genes (35): AGBL4, AQP7, ARL6IP1, B3GAT3, BCL2L10, BHLHE22, C3orf70, CD93, CLRN1, CSNK1A1, GPM6A, GPR83, IL17RD, LIPN, METTL4, MT-ND3, NUP62CL, OR11G2, PCDHB13, PDE5A, PEG3, PMS2, PRR14L, PRR23A, RAP1B, ROCK1, RUMY2, SHISA3, SHMT1, SRC, TCF23, TENT4B, VLDLR, WDR1, ZNF791

Column: 41419_2026_9000_MOESM1_ESM.pdf-264-ERN2
Genes (34): ACTR3, ADAM33, ANKRD20A1, CR1, CYP4A11, ESCO1, FOXL2, GANC, GPD2, HMCES, KLF4, LAMB3, NBEAL1, NFILZ, OR1N2, OR51B4, PELI2, PEX1, PGF, PPEF2, RPAP2, SAMD7, SDR39U1, SLC2A10, SLC6A9, SORBS2, SSR1, TANGO6, TBC1D22A, TMEM200A, UBC, UBE2L5, VCF2, ZNF577

Column: 41419_2026_9000_MOESM1_ESM.pdf-265-MAIP1
Genes (36): ADAMTS8, ADH6, AKR1C8, ASNSD1, ASTN2, BSCL2, CCL16, FDXACB1, GLCE, GPR107, GPR180, HECTD4, HES1, IFI30, IFT122, INO80B, KCNJ1, LGR5, MAG, MICU2, MORF4L2, MRS2, PCDHB1, PSMC1, RASA2, RMDN3, RNF122, RPA4, RSPO2, SEC61A1, SHROOM3, SPSB2, TRPV3, UNC13D, ZBED8L, ZNF821

Column: 41419_2026_9000_MOESM1_ESM.pdf-266-ZNF442
Genes (35): ABCA10, ACRV1, ADAM8, ADGRG7, AP4B1, C3AR1, CCL3L3, CHRNA3, CIMIP6, COPS6, CTPS1, DNAJC16, FAM8A1, GPD1, GRIK3, INSC, KLK2, LRRC14B, LRRIQ4, LYZ, MCRIP2, MRPL27, OR13C9, PCDHGB1, PEDS1, PURA, RAB11FIP3, RAB5C, RFK, RIPOR3, SMIM3, SPSB1, TSGA10, TSHR, ZNF782

Column: 41419_2026_9000_MOESM1_ESM.pdf-267-TSEN54
Genes (35): ARHGAP40, CCL1, CYP7B1, DERL3, DUSP21, EDNRB, EEF2K, EGLN3, ELAVL2, FGB, GOLGA8Q, GTF2IRD2B, GUCY2D, HPSE, LRRC7, LRTM2, MROH2A, MRPL58, NECAP1, PFDN5, PIAS1, PLEC, POF1B, POLI, RAI1, RER1, SCGB3A1, SH3GL2, SSPN, TIMM21, TINAGL1, TMEM258, TOX4, ZMYM4, ZNF205

Column: 41419_2026_9000_MOESM1_ESM.pdf-268-FUT10
Genes (36): BAZ2A, C16orf89, CCDC93, CD274, DORIP1, EFHC2, ENC1, FLACC1, GATAD2A, GLIS2, GREB1, HSPBP1, KCNB1, KCTD2, LEPROTL1, LNP1, LPGAT1, MCM5, NFYA, NUBP1, OSBPL3, PM20D2, POMT2, RBM22, RNASEH2B, RS1, SEC14L4, SLFN5, TAX1BP1, TCTA, TYW5, USP51, WFDC13, YAE1, ZBTB48, ZNF544

Column: 41419_2026_9000_MOESM1_ESM.pdf-269-WNT6
Genes (35): ADK, ADRA1A, ANO3, ATP6V1C2, BLM, BLTP2, C17orf75, CACUL1, CCDC8, CPLANE1, CTRB1, DCSTAMP, DLGAP5, ENOX2, ERP44, ESRRB, FAM174C, KCNK3, LARP6, MCTS1, MIA3, PDE12, PDLIM4, PITX3, PRDX2, SLC9C1, SPAG6, SPATA2, STAB2, TOR1AIP2, TP53AIP1, UBLCP1, VEGFC, ZNF197, ZNF730

Column: 41419_2026_9000_MOESM1_ESM.pdf-270-RBM12B
Genes (36): AP1M2, ARHGAP4, ARK2N, BRAF, C2CD3, CYP2B6, DGKB, DPM1, FAM181B, FBLN7, FBXL7, FKBP3, GALNT13, GCLC, HJV, IL40, LAPTM4A, MAP6, MRPL51, MRPS21, MYL6B, OR1J1, OR7A17, OSBP, PCDHGA12, PDIA2, PHF10, PPP1R12B, PPWD1, PTRH1, RPH3A, SHANK2, TAS2R31, TCF19, TSPAN17, ZNF235

Column: 41419_2026_9000_MOESM1_ESM.pdf-271-TOX
Genes (36): ANKFY1, CFAP47, CHRNA5, CSMD1, CSNK2A2, CWF19L1, DCAF11, DCTN6, DESI2, DUT, F7, FTCDNL1, HEY2, HTR1F, ING5, IQUB, ITIH3, MARCHF1, MAS1, MAST1, MRRF, NR2F2, NUDT12, PAG1, PRKG1, RARG, SDCCAG8, SLK, SPHK1, SS18, STARD3NL, TCF24, TEX52, TOM1L1, VMAC, ZNF510

Column: 41419_2026_9000_MOESM1_ESM.pdf-272-GRIA1
Genes (35): ACLY, ADIPOQ, AIPL1, AVP, CCDC116, DCP2, DISP3, DLD, DSCAM, DZIP3, EIF1, FN3KRP, GNB3, GOLGA6L2, KRABD4, LBP, LOC102724560, MAPK8IP2, MEF2B, MFHAS1, MRPL36, MRPL52, MTMR2, NSMCE1, OR1L6, PSEN2, SACK1C, SGCD, SKA3, THSD4, TNFSF10, TRADD, WASHC3, ZBTB42, ZSCAN25

Column: 41419_2026_9000_MOESM1_ESM.pdf-273-ARL10
Genes (36): ACTN2, ALOX12B, AREL1, ARL15, BACE1, CGREF1, DHRS4L2, EXD1, EXOC8, GIPC2, HERPUD2, IQSEC1, KLRF2, LDHD, MDC1, MRPL30, MSANTD2, MUC3A, OR6F1, PCDHGA5, PCNX4, PDZD11, PJVK, PLEKHO1, PNLIPRP1, RNF13, RNF8, SLURP1, SPATA16, SPATA45, TJP2, TMEM238L, TMEM95, UBALD2, UPRT, ZBTB10

Column: 41419_2026_9000_MOESM1_ESM.pdf-274-ZNF341
Genes (36): ACADSB, ARRDC5, BHMT2, BPNT2, CD44, CILP, CLCN3, CREB1, DNAJB11, DNMT1, ENDOV, EPB42, ERCC6L, GATM, GLB1L2, INSL6, JHY, KIAA0319, KRTAP5-10, LAMA4, LILRB1, LIMK2, LRCH3, MEX3C, MTDH, NEK10, NKAIN4, OR2T12, PACC1, PCDH8, RMND5B, SLC5A5, TESC, TGM2, TXNRD1, ZNF850

Column: 41419_2026_9000_MOESM1_ESM.pdf-275-PPT2-EGFL8
Genes (36): ADGRL2, ADPGK, ARF1, BRI3BP, CARNMT1, CDCA2, CDK2, COX11, CTBP2, CYP2F1, DCDC1, DEGS1, ERAL1, FAIM, FMO2, GLYATL2, INSRR, KMT2E, LDHA, LRCOL1, MGA, MLC1, OR2AT4, PDHA1, PLSCR4, PRR27, RAC1, RIOX1, SMAP2, SNX2, SPSB3, TENM2, ULK4, USE1, USP8, ZNF23

Column: 41419_2026_9000_MOESM1_ESM.pdf-276-NUP98
Genes (35): ADM2, AKAP13, ANXA1, BBS9, C6orf58, CCDC28A, CCR1, COXFA4L2, GSTM5, HK2, KBTBD8, KCNA5, LRRC10, MAP1S, MED18, MLF1, MPHOSPH9, NAGLU, NHLH2, NUP43, NUSAP1, NXPH3, OR10A3, OR51I2, PRRG3, PTDSS2, RSL24D1, RWDD2A, SLC35F4, SLC38A12, SULT1C2, TMEM170A, TSPYL2, WDPCP, WFDC3

Column: 41419_2026_9000_MOESM1_ESM.pdf-277-UNK
Genes (36): AHCYL1, AMFR, ARL13A, ASCC3, ASCL2, ATAD3A, C16orf86, CFH, CRTC2, CSTF2, DEFB108B, DYDC2, F2, FGFR1, HMGXB4, HSD17B1, HYKK, INKA1, KCNJ8, KIF5A, MRLN, MROH7, OR10Z1, PATE2, PCLO, PPIL4, PRMT1, SSBP2, SYPL1, TBC1D23, TECR, TMEM229B, UBE2G1, VWC2L, ZC3H12D, ZNF141

Column: 41419_2026_9000_MOESM1_ESM.pdf-278-EPO
Genes (36): ANKRD2, ASCL4, C2orf69, CDK18, DYNC1I2, EFNA2, ESPL1, FBXO48, FHIT, FMO3, GGT6, HYCC2, IMP3, KHDRBS2, LDB1, LRRC17, MAP4K1, MRPL20, NINL, PEA15, PPRC1, PRPF40B, QDPR, RANGRF, RBM45, RBPMS2, SLC12A3, SLC25A25, SMG9, SPAG16, STK32A, TMEM41B, TRAF1, TRNAU1AP, TUBGCP6, VWA5A

Column: 41419_2026_9000_MOESM1_ESM.pdf-279-COMT
Genes (35): ADAMTS14, ANKRD36, ANTKMT, BEST3, BUB1B, CACNA1B, CCDC117, CCDC60, CFAP298-TCP10L, CLSPN, DBF4, DDX6, DPY30, ERC2, FKBP4, FURIN, GATA1, GFRA4, GSDMB, HLCS, LAMP1, LTA, MVB12A, NOTO, NOX5, PCDHGB5, RNASE10, SCN2B, SDAD1, SEPTIN4, SPC25, SULF2, TLE3, TMEM170B, TRMT112

Column: 41419_2026_9000_MOESM1_ESM.pdf-280-TPM2
Genes (36): ADGRA3, ANK1, ARHGAP35, CFAP69, CGNL1, CHST3, CRISP2, CUBN, EFCAB13, JPT1, LAMTOR2, LDLRAD3, METTL17, MICOS13, MRPL43, MS4A10, MYO15B, NSMCE4A, NUTM2D, OR1M1, PCDHGB4, POLR1E, RGS5, ROMO1, SMCR8, SNX4, SP7, ST8SIA6, TLK2, TRIM72, TXLNB, USP35, VPS26A, WASF3, ZC3H13, ZNF317

Column: 41419_2026_9000_MOESM1_ESM.pdf-281-NAV2
Genes (35): ANGPTL4, ANK2, ANPEP, BPIFB4, C1orf35, CDC42EP4, CDK5R1, CFTR, CNTLN, COG2, CYP3A4, FAM20B, GDF3, GEMIN7, GLDN, GSTM4, ISX, JRKL, LRRC2, MCM4, MRPL2, NR5A1, OIT3, OR7G2, PA2G4, PRF1, PUM3, RHO, RIOK2, SEC23IP, SLC17A3, SPIRE2, SPMIP7, WWC1, ZNF488

Column: 41419_2026_9000_MOESM1_ESM.pdf-282-TEC
Genes (34): ADAM11, APOC1, BLNK, CALHM1, CAMK2G, CBLB, CDIPT, DUS4L-BCAP29, F13B, FJX1, FOXD4L4, KCTD12, LRFN2, LUZP1, MUL1, NAP1L3, PHKG2, PTPRT, RBMS3, RCL1, RERG, RGPD3, RGS9, RNF144A, SAMD13, SFTPA2, SPNS3, TAX1BP3, TNPO2, TRPM1, UTP25, VPS4B, ZNF174, ZNF519

Column: 41419_2026_9000_MOESM1_ESM.pdf-283-TRMT12
Genes (35): ALDH3B2, APEX2, ARID5B, BTG3, C14orf132, CDC42EP3, CHD2, CYP2R1, DCAF10, EIF2B5, FASTKD4, FIG4, GIMAP4, GOLGA3, GPRASP1, HLA-C, NBR1, NEDD1, NFAT5, NSG2, PAPPA2, PRKAR2A, PRORP, RASAL1, RBP2, RHEB, RSRP1, SIK1, SLC17A5, SNRNP25, STX8, TMEM145, TWSG1, ZBTB34, ZNF778

Column: 41419_2026_9000_MOESM1_ESM.pdf-284-ILVBL
Genes (34): ABAT, ACSBG1, ACTG2, AMER1, ASPM, B4GALNT1, BAZ2B, COLEC11, CPOX, CYP4B1, DARS2, DOC2A, DRD5, F2R, GP9, GPR137C, HLA-A, ISG20, ITLN1, LRTM3, NBAS, PLPP4, POLR3D, PXK, RAPH1, SAXO6, SIGLECL1, SORD, SPAG9, SPMIP3, TIA1, TRIM75, WNT9B, ZNF687

Column: 41419_2026_9000_MOESM1_ESM.pdf-285-PROX2
Genes (36): AKR1E2, APLP2, BECN1, CDC50A, CLDN4, ETNPPL, FIRRM, G6PC1, ITPRIPL1, LDB3, LGALS3, LRRN2, MED23, NFE2L2, NOXRED1, OTOGL, PCGF2, PP2D1, PTPN23, RAB23, RAMP2, RBM10, REEP5, RPRD1B, RUMY3, SAG, SDHAF1, SEC24D, SLC17A4, SLC25A27, SMC2, SPX, SULT1E1, TMEM185B, TMEM39B, UBE2T

Column: 41419_2026_9000_MOESM1_ESM.pdf-286-POLD4
Genes (35): AIRIM, APOL3, CCDC163, CRBN, DYNC1LI1, FBXO28, GABRG2, GSS, HOGA1, LAMTOR3, LYLDT1, MDN1, MEIG1, NTN5, PITX2, POU4F2, PRB2, PRDX1, PRIM1, RAB43, RIN1, RND2, SIX5, STK3, TCEA1, TEFM, THUMPD2, TMEM33, TNFRSF9, TOMM40, UFSP1, WDR62, ZNF30, ZPBP, ZRANB1

Column: 41419_2026_9000_MOESM1_ESM.pdf-287-SERPINE3
Genes (36): ARMC10, C8orf82, CAPZA2, CCNG1, CEACAM18, CEMIP2, CLEC18B, CRLF1, DCTN1, FAAP24, FNDC8, HEATR5B, KLHL32, MAP7D1, MCM3AP, MEA1, MITD1, MXRA8, MYH7, NABP2, OSER1, PCDHB16, PDGFB, RHEBL1, RUMY4, SERPINI2, SIPA1, SIPA1L3, SLC9C2, SMPDL3A, TCAF1, TEAD3, THAP10, THY1, ZFHX4, ZNF135

Column: 41419_2026_9000_MOESM1_ESM.pdf-288-CMSS1
Genes (35): ABCA2, ACOT12, ATP1A2, B4GALNT2, CIROZ, CTU1, CYP2E1, CYP2W1, DOLPP1, DTWD1, FTSJ3, G0S2, GJD4, GLIS1, HACD3, ITM2B, KLC4, MCFD2, MIDEAS, PCBP2, RAB26, RFXANK, RNF149, ROS1, RTN4, SLC4A8, SLC52A2, SLC5A2, SLFN14, SMARCD3, SNRPD3, SOFU1, STC2, TADA3, ZNF613

Column: 41419_2026_9000_MOESM1_ESM.pdf-289-SCARA5
Genes (36): C12orf56, CAST, CCDC159, CCDC186, CCT7, CHRNA1, CKS1B, CMAS, COL19A1, COMMD2, CTNNA2, CYYR1, GPAA1, HOXC11, IL4I1, LOXL1, MRPS12, MRPS18B, NAALADL2, NEUROD1, NUDT9, PABPC3, PCDHB6, PDE2A, PRR23E, RAB38, RANBP2, RCC1L, SLC6A1, SLIT3, SREK1, SS18L1, TCP10L, TFAP2E, WIZ, ZNF706

Column: 41419_2026_9000_MOESM1_ESM.pdf-290-BRD3
Genes (36): AGPAT1, AHSG, ATP11B, BTN3A2, CA6, CNKSR3, DGAT1, EBNA1BP2, EML2, FAM178B, FBXL8, MAML3, MRPL4, MTX2, NCKIPSD, NOD2, OR6A2, PCDHB4, PON1, PRPF40A, RAP1A, RSPH1, RTBDN, SLC13A5, SMIM10L2A, SNX31, SYS1, TAPBPL, TAT, TEKT4, TRAPPC6B, TRMT6, VSIG10, WDR7, ZFAND6, ZNF716

Column: 41419_2026_9000_MOESM1_ESM.pdf-291-TMC1
Genes (36): ADTRP, ARHGEF10, ATF6B, C1orf159, CCDC171, CCNC, CDK17, CPT1A, CRACD, CROCC, EHD1, ENAM, FMN2, GRIK4, LASP1, MARS2, MIB2, MINAR2, MROH1, MYH13, NASP, NPC1, NTAQ1, NUP85, OR13G1, OR52B6, RGN, SH3YL1, SLC15A3, TFDP2, TIMM10, TMEM101, URB2, WRAP53, YARS2, ZNF793

Column: 41419_2026_9000_MOESM1_ESM.pdf-292-MBIP
Genes (36): APOBEC3D, ARL13B, ASB12, BMAL1, CACNA1S, CDC37L1, CHKB, CHP1, CIBAR1, CNTN5, DHX8, DTD2, DXO, ELF5, ERBB3, HECTD3, KLF3, KLF7, LRRN1, LVRN, MAP1LC3B, MAPK10, MYH1, NAPG, NSD2, RNF5, SP8, SSUH2, SYDE2, TAS2R19, TCF3, UBIAD1, UBL4B, UBL7, UNC13A, ZFPM2

Column: 41419_2026_9000_MOESM1_ESM.pdf-293-EVI2B
Genes (35): ADH1B, ATP5F1D, BAK1, BRCC3, C19orf18, CALCR, CSNK1E, EAPP, ENPP1, FAM180A, FDX1, GNG7, HMBS, HSD17B14, IFT54, LRIT3, MCL1, MOGAT3, OR1Q1, PLCE1, PPFIA2, PROCA1, RNMT, RYR1, SAMD10, SF3B1, SH2B3, SLC1A5, SLC35G5, TLN2, TMC5, TRHR, TRPC7, VOPP1, ZNF596

Column: 41419_2026_9000_MOESM1_ESM.pdf-294-TMEM120B
Genes (36): ACOT11, ADAD1, ADAT2, ARL14EPL, ARMC2, C5AR2, CCDC196, CHRNB4, DDX17, DMKN, FBXO8, FCSK, FXYD4, GSTT2B, GTPBP10, HENMT1, KLHL5, MTOR, NECTIN3, PNMA8C, POLN, POU6F2, PPIAL4G, SATL1, SETSIP, SLC25A36, SLC39A14, SMYD5, SNRNP70, TESPA1, THYN1, TMEM256, VARS1, VTI1A, ZNF251, ZNF99

Column: 41419_2026_9000_MOESM1_ESM.pdf-295-C1RL
Genes (36): ADGRG1, ATP5ME, ATP8A2, C20orf203, CABCOCO1, CBY3, CDIP1, CFDP1, CISD1, CPLX2, CRACR2A, DIAPH1, DLG2, DNAJC24, ERICH3, FAM13C, FIGN, FOCAD, FZD8, GALK1, GDPD3, GFRA2, GPRASP2, KIF7, LCNL1, MAST2, NEK11, NXN, PARP3, REXO2, RGS2, SLC2A2, SPACA4, SPMAP1, SUPT20H, UBE2A

Column: 41419_2026_9000_MOESM1_ESM.pdf-296-FAM107A
Genes (35): ABHD17C, AQP10, ARF6, ARMC3, BMPER, C1orf105, C2orf92, CALML4, CCSAP, CGRRF1, CUL3, EPC2, ERCC1, FANCD2, GUCY1B1, MAPT, MINAR1, MRPL48, NSUN5, ODF4, OR2G2, OR51B5, PLEKHG4B, PSD4, R3HCC1L, RGS17, RXFP3, SETDB2, SHOC1, TDRD12, TOP2A, UBE4B, UBQLN3, ZNF226, ZSWIM7

Column: 41419_2026_9000_MOESM1_ESM.pdf-297-CDC25A
Genes (35): AAMP, ADAMTS10, AGMAT, APLNR, C2orf80, C9orf40, CACNG5, CHAF1B, DCLRE1A, DPPA4, DRC7, FGF12, FGGY, GRM6, KCNA7, MRPS9, MT-CO1, OR2T33, P2RY4, PDK1, PPAT, PRKCQ, SAXO2, SEMA5B, SHB, SMCHD1, SPPL3, SYNJ2BP, SYNPO2L, TEK, TMEM106C, TMEM14A, TMEM250, TRAT1, TSHB

Column: 41419_2026_9000_MOESM1_ESM.pdf-298-MAGEA8
Genes (35): ABRAXAS2, ADAM30, AMMECR1, ARFIP1, BRSK2, C1GALT1, CDC7, CHPT1, CPZ, DAPL1, EEIG2, ELMO2, ERCC4, FOXJ3, ICAM2, IRS2, LCP1, MAN1B1, MTNAP1, NOS2, NR1H3, OR2AG2, PCDHGA4, PLA2G4F, PTGS1, RAB27B, SLC16A13, SLC17A2, SLC17A7, SULT2A1, SYP, VANGL2, VWF, XKR5, XPNPEP3

Column: 41419_2026_9000_MOESM1_ESM.pdf-299-CALCRL
Genes (36): ALDH6A1, CARMIL1, CCNG2, CD248, CDRT15, CIBAR2, CLNS1A, EBF2, FAH, FAM53C, FTCD, GABRR1, GLRB, HPS1, IMPG1, KAT6A, LRRIQ1, LZIC, MEI1, METTL26, MICB, MORC1, NAA50, OR7D4, OTUD4, PPP1R3E, RBM41, RSPH3, SCRN3, SCX, TRARG1, TRIM28, TRIM67, YBEY, ZNF655, ZNF658

Column: 41419_2026_9000_MOESM1_ESM.pdf-300-TPGS2
Genes (35): ARHGEF25, ATOSA, C10orf90, C5orf34, CD48, CLINT1, CNBD1, CRTC1, CYP2J2, DNAJC22, ENPP7, EPB41L4A, FCGR2A, FEM1A, IFI27L1, KEL, LRRTM3, MFRP, MMEL1, MPPED1, NPIPB6, OR13C4, PAXIP1, PCDHA10, PCDHGA8, PDE3B, RNF11, SPAAR, SPINK5, SRD5A3, SSR3, ST6GALNAC1, VSIG1, WDR48, ZBTB40

Column: 41419_2026_9000_MOESM1_ESM.pdf-301-SLC19A1
Genes (36): ACD, ACER2, ADAMDEC1, AKIP1, BCL11B, BTBD2, C8orf34, CACNG4, CD55, COL6A3, DLST, FGF18, GGNBP2, HAPLN1, HDHD3, ISYNA1, JARID2, MUC16, MYO9A, NEUROD2, OR3A3, PLEKHA1, PLEKHA4, PTH2, PYGO2, RAB3GAP1, RABL3, SERPINC1, SLC17A8, SLC30A10, SYTL1, TEP1, TUSC3, UQCRQ, ZNF217, ZNHIT2

Column: 41419_2026_9000_MOESM1_ESM.pdf-302-ZNF75D
Genes (35): ADAMTSL3, AFF3, ATP2A2, BAZ1A, CCNO, CENPO, CROT, CSKMT, DGAT2L6, DNAAF2, DNMBP, FAXDC2, GNAI3, GTF2H2C, H4C3, HCN1, KANK4, KLK14, LRRD1, MPP4, MRPL34, NRIP3, PPME1, SIGLEC6, SLC14A1, SLC48A1, SLCO1A2, SPINK2, SPTLC3, STK4, XBP1, ZNF112, ZNF181, ZNF48, ZNF653

Column: 41419_2026_9000_MOESM1_ESM.pdf-303-STPG3
Genes (36): ALG2, ANAPC7, ANGPT2, ANKRD24, ARGFX, ARHGAP39, ATPAF1, CCZ1, DEPTOR, DPP3, EPOR, ERI2, EXOC4, GALR1, GNB1L, HTR4, IKBKE, IQGAP3, LFNG, LSM4, LYSMD3, OR13F1, PES1, PIGQ, POLA1, RB1CC1, RHOT2, SIK2, SLBP, STEAP2, TBR1, TENM3, UBXN7, UCP1, ZFP14, ZNF638

Column: 41419_2026_9000_MOESM1_ESM.pdf-304-ALG3
Genes (36): ACCS, ANKRD31, AQP11, ATP10B, C8orf44-SGK3, CDYL2, CNTNAP5, COX10, DDI1, DNAH7, DPYSL5, DR1, EFR3B, ERICH5, FAM110D, FIS1, FUT7, GTF2H4, IGFL4, INO80D, IRF6, KCNH2, KDR, KLF1, MSL3, MYO16, MYOG, NME3, PCDHB3, PRKAA2, RAB2A, RMI2, STAMBPL1, TCEA2, TRMO, ZSCAN4

Column: 41419_2026_9000_MOESM1_ESM.pdf-305-UPF3A
Genes (36): ADAM7, ADAMTS13, ANKRD27, B3GALNT1, B4GALNT4, BCL2L11, BCL6, CRB1, EXOC6, GFOD2, GJB4, GORASP2, JSRP1, KPTN, LRIG3, MAP2K6, MARVELD3, MECOM, METTL1, MLH1, OR51M1, OSBPL7, PARG, PAXX, PIEZO2, PRPF19, RASL11B, RFC2, RPS6KB1, SCNN1D, SZRD1, TAF3, TAL1, TIFAB, UMPS, ZNF699

Column: 41419_2026_9000_MOESM1_ESM.pdf-306-NAPSA
Genes (36): ACVR2B, ADAMTSL1, AHSA1, ATP4B, BCL7B, CASP8AP2, CHST5, CNFN, CUEDC2, DNAH1, FBXO32, GSTM3, HAS1, HIGD1C, LGI1, MGST2, MUC4, NCAM2, OR2AJ1, PARVG, PLAUR, RAB37, RNF185, SIGMAR1, SPMIP6, STKLD1, STYK1, TEX9, TLCD1, TMEM191C, TRIB3, VANGL1, WNT2B, ZNF445, ZNF468, ZNF717

Column: 41419_2026_9000_MOESM1_ESM.pdf-307-ART4
Genes (36): ARTN, AZI2, C3orf80, CALR, CEP63, FAF2, FGFBP3, GTF2H5, IFTAP, IGIP, KLHDC3, METTL5, MTR, NAB2, NDUFB2, NES, OR13C5, PCDHB12, PHKB, PISD, PKDCC, PSPN, PTPN12, RGS14, S1PR3, SCML1, SEPTIN3, SNX30, SUN3, SV2B, TNFRSF12A, TRIM16, UQCR10, ZDHHC15, ZNF250, ZNF326

Column: 41419_2026_9000_MOESM1_ESM.pdf-308-COMMD1
Genes (36): ADAM21, ADGRF3, ATG12, CCDC125, CCN2, CHMP7, CKAP5, COL12A1, DGAT2, DLX6, ENAH, FPGT, FRMD4A, INCENP, MSRB2, NLRP5, NPIPB11, ONECUT1, PHOSPHO2, PON3, PPP1R2B, PRPF31, RHPN1, SAMD5, SIX1, SLC35B1, SLC38A5, SLC38A7, SNTG1, SPRN, SRSF10, STAG2, TSPAN5, WASF1, ZNF320, ZSCAN21

Column: 41419_2026_9000_MOESM1_ESM.pdf-309-LAMP2
Genes (35): ACACA, ADH1A, ANKRD12, ARMCX4, ARMH3, ASAH2, CCDC68, CDKL1, CHM, COTL1, DDB2, FOXD4L1, GOLT1A, GPR45, HSF2, MALL, NALCN, NHLRC4, PAX7, PGR, PIGU, PPP1R3F, PRRT2, RIOX2, RYK, SERTAD2, SHLD1, TAS2R20, TMC7, TMCO6, VHLL, WNT7A, XK, ZNF253, ZNF444

Column: 41419_2026_9000_MOESM1_ESM.pdf-310-KCTD13
Genes (35): AMOT, AP3M2, ARR3, ATF7-NPFF, CCDC43, CLIP1, CLPB, CNOT6L, CRYZ, DUSP6, ECH1, EFS, FBXL4, FHIP2A, GALNT3, GPRC5A, GRIN2A, ITGB1, KIAA0753, MINPP1, MS4A1, NPHP4, NRXN1, OPRM1, P2RX2, PDXP, RAB7B, RIDA, RRP1B, RTN1, SLC23A3, SLC9B2, ST8SIA2, TBL1X, YIF1A

Column: 41419_2026_9000_MOESM1_ESM.pdf-311-IMPG2
Genes (36): ADAM17, CACNA1A, CCN1, CENPK, CFAP57, CFAP70, CLDN20, COG7, DUSP23, EFR3A, KIAA1614, KLHL24, LMBR1L, LYPLA1, MBD5, MTIF3, NHSL1, NOP16, NUDT7, NUP188, NXPE4, ORAI3, P2RX6, PIP4K2A, PPM1B, SCGN, SLC19A3, SMAD7, SMPD3, STAMBP, STK11IP, TAS2R50, TF, TRMT9B, WDR88, ZNF660

Column: 41419_2026_9000_MOESM1_ESM.pdf-312-CAP2
Genes (36): APOO, CDC42BPA, ENKD1, GARIN5A, GFPT1, GPR137B, HERPUD1, INSYN2A, IST1, KDM4D, LDB2, LIN7C, LTC4S, MAGOHB, MTFMT, NFKB1, NHP2, NR2F1, PITPNA, PPP1R36, PRKDC, RHOBTB2, RRP1, RSPO4, SCARB2, SESN2, SIN3B, SP1, SSH3, TBX19, TMEM98, UBE2Z, UQCR11, VKORC1, ZNF518A, ZNF747

Column: 41419_2026_9000_MOESM1_ESM.pdf-313-SYT10
Genes (36): ARRDC3, ATL1, CACNA2D1, CATSPERE, CCR4, CEBPG, COG6, CRY2, DNAJC19, ELF4, EPHB1, FANCF, FOXD1, GLIPR1L2, GOT1, IL37, KLF15, LMNB2, MIER3, MKRN2, MRPL57, MYO5B, NDC1, NDUFAF8, NDUFB1, PABPN1L, PARPBP, PIP4P1, RFFL, SARDH, SHISAL2B, SKIC8, STAT3, TP73, UNCX, VMA12

Column: 41419_2026_9000_MOESM1_ESM.pdf-314-ATRX
Genes (36): ARRB1, ATP6V0D1, B4GALNT3, BCAR1, C1QL3, CCNB3, CPT1C, EPC1, FYN, IRAK2, LMO7, LRRC74B, LUZP2, MSN, MYORG, NDUFAF5, NOC4L, NUP160, OR1B1, PIGV, RRS1, SALL4, SHPK, SMIM8, SOCS5, SRRM3, STN1, TLR8, TNFRSF4, TRAF3IP2, VCAN, WBP1L, WDR54, ZNF280B, ZNF497, ZNFX1

Column: 41419_2026_9000_MOESM1_ESM.pdf-315-FOXL2NB
Genes (34): ACOT4, AMIGO2, ANKRD18B, AP1G1, ASB9, CAPS2, CCDC82, CSAD, CYP2C9, ERMAP, FANCL, GCC2, GNS, GRIA4, KLHL26, MED6, MELTF, MRPL17, MTA1, P3H2, PHB1, PPP1R18, RAD9A, RIMS1, RLIM, SEC31B, SLIT1, SPTBN2, SUGCT, TIMM8B, USP17L7, USP31, VPS52, ZNF92

Column: 41419_2026_9000_MOESM1_ESM.pdf-316-PRDM6
Genes (34): ACSL5, APPL1, BCL3, BCORL1, C2orf81, CAMKMT, CD163, GPR35, HIVEP1, IQCN, KLHL3, MARCHF10, MYO6, NAXE, NLRP1, NOP14, ORC3, PFKFB3, POLG2, RMC1, SEMA3E, SLC25A42, SSC4D, TGFBI, THEMIS, TMEFF2, TRDN, TRIM9, TRPT1, TVP23B, UCKL1, VEPH1, WFDC2, ZNF138

Column: 41419_2026_9000_MOESM1_ESM.pdf-317-MYOM2
Genes (36): ACADL, ADH4, ARFGEF2, CAPRIN2, CBLN2, CDC45, CFAP126, CLEC16A, DIAPH3, EPB41L3, FEN1, GAS2L2, GOLGA8T, HMCN1, HOXC10, HSD17B2, ITIH4, LATS2, NELFB, NOVA1, NOX1, NRBF2, P4HB, PCDHGA9, PDF, PIGF, PLEKHA2, PNMA2, PNPLA7, PXN, SLC22A11, SLC38A10, SYT5, TRAF6, WHAMM, ZBTB5

Column: 41419_2026_9000_MOESM1_ESM.pdf-318-TMEM231
Genes (35): AKR7A2, ANGPT1, ANTXR1, BOLA1, BSND, CEACAM5, CEND1, CLDN16, CNPY2, COL5A2, DPM3, DSEL, ERLN, FAM240C, GOLGA8R, GYS1, IMPDH2, LMBRD2, MAP1B, NAA30, NR1D2, NR2F6, PLEK, PPP3R1, PROS1, PSME3IP1, RAB40AL, RANBP9, SCN7A, SHCBP1L, SNX18, TMEM141, TRAPPC6A, WDR5, XPNPEP1

Column: 41419_2026_9000_MOESM1_ESM.pdf-319-SHD
Genes (36): ACSF2, AFTPH, BBS5, BCL11A, CDHR1, CEBPB, CXXC4, CYB5A, DDX55, DHRSX, DUSP11, EFHD2, EXOSC2, GMPPA, IER3, KCTD20, KLLN, LIME1, LRRC28, METTL2A, MPPED2, NADK2, POLR3H, PSRC1, RELB, RGS11, RHOXF2, SEMA3F, SFXN4, SLC6A6, SSH1, TFE3, TMEM201, URAD, VSTM4, ZNF429

Column: 41419_2026_9000_MOESM1_ESM.pdf-320-ARMC4
Genes (36): ALDH1A1, C2CD2, CLBA1, COL18A1, DEPDC4, DGCR8, EME1, EML4, FES, GLI2, HAGH, HBP1, KIF6, LIPC, LYRM7, MAP2K5, MOAP1, OR10A2, PEX10, PIGL, POLR2F, PPP2R3C, PRDM14, RHAG, RHOXF1, RLF, SAMTOR, SLC40A1, SPIN2A, TFG, TNS4, UBA6, UCN3, UNC13B, ZNF750, ZNF768

Column: 41419_2026_9000_MOESM1_ESM.pdf-321-PDE4D
Genes (36): ADARB1, ARHGAP42, ASAP2, ASB16, B3GALT6, CHN1, CLCNKB, CNIH1, CPD, DZIP1L, ECI1, ERG, FBXL5, FBXW9, GTPBP4, HLA-B, IDO2, KBTBD2, KIF15, LBR, MAP7, MOBP, MOCOS, MTCL2, PRR5L, PTP4A3, RHOJ, RNF215, RNLS, S100A1, SLC22A23, SPRTN, TEX35, TRMT5, UTP14A, ZNF639

Column: 41419_2026_9000_MOESM1_ESM.pdf-322-CDC20
Genes (36): ABCC9, AKAP3, ANKDD1B, APC2, ARL9, AWAT1, C3orf18, CAPZA1, CDK19, CNTNAP3B, FAM234B, FGF7, GMDS, HACD1, HMGA2, IL23R, IL6ST, MARCHF5, NRXN2, PAK5, PGBD4, PPP1R9A, PTCH2, PTPRR, RIN2, SDSL, STK31, TIPARP, TIPE2, TLL2, TRPA1, UFL1, VIRMA, WIPF2, YTHDF3, ZNF648

Column: 41419_2026_9000_MOESM1_ESM.pdf-323-DYTN
Genes (35): ABCC4, ANXA8L1, ASCL3, CEP290, COL16A1, ERICH1, FAM90A1, FAM91A1, GLTPD2, HUNK, KCNJ16, KIF4B, KREMEN2, LACTB2, MEX3B, MSI1, NAA16, NR2E1, PCNP, PCSK1, PKD1L1, RIC1, SH3GLB2, SIRT3, SLC9A6, SPTA1, SRPK3, STPG1, STRAP, SYNGAP1, SZT2, TLR4, TM9SF2, TTLL7, WDHD1

Column: 41419_2026_9000_MOESM1_ESM.pdf-324-PGLYRP4
Genes (35): AASS, BICC1, C5AR1, CNOT1, DCAF6, GARNL3, GPR63, GZMM, IHH, JCAD, JDP2, KCNQ2, LCMT2, MCCC1, ME1, MESD, MMRN2, MYSM1, NIBAN2, NOM1, P4HA3, PIK3R5, PIP5K1B, PODXL2, SLC9A8, SPOCK3, TIGD5, UACA, USPL1, VPS35L, VWA8, WDR82, ZC3H8, ZFPM1, ZNF560

Column: 41419_2026_9000_MOESM1_ESM.pdf-325-HDGFL2
Genes (35): ACOT6, ACSM5, ALAD, ASXL2, ATP13A5, ATP1A3, BOLA3, C1QTNF6, CD53, CHST4, CTTNBP2, DPY19L4, FAM3A, FXR1, GLTP, GOLGA8S, KRCC1, LRRC4C, MMD, NAA60, NADSYN1, PAIP1, PIN4, PPIL1, RPUSD4, SATB2, SLC2A3, SMPDL3B, SUSD2, TMEM178A, TRMT2B, TSPYL5, UBE2G2, WSB2, ZNF862
